Paper: PMC11519414 (part 3 of 3)
Source: Rummagene, which extracts columns of genes from supplementary tables. Genes are given as human symbols even where the study used another organism, and not in the table's order.

Column: Table3.XLSX-Annotation_of_GO_analysis-Unnamed_0
Genes (23): ACE, AKT1, ALB, APP, CASP3, CAT, CCND1, CXCL8, EGFR, ERBB2, ESR1, HSP90AA1, IGF1, IL1B, MAPK3, MMP9, NOS3, PPARG, PTGS2, SIRT1, SRC, TLR4, TP53
